Paper: PMC6503536
Gene lists read by software from the paper's tables and supplementary files (Rummagene). Names were converted to human gene symbols, whatever the organism studied; row order is not kept.

Column: pr9b00090_si_002.xlsx-ST1-Unnamed_2
Caption: pr9b00090_si_002.xlsx
Genes (191): APOC3 TUBB1 TTR KLKB1 VCL MASP1 C8B LRRC8A JCHAIN SELENOP CFP HABP2 SERPINA3 GC IGFALS FBLN1 F9 PLG HP APOA1 MYH9 C1QC PAPPA LAMP2 SERPINA6 DBH IGLL1 EFEMP1 QSOX1 PROS1 LGALS3BP CNDP1 GP1BA CFB SAA2 FCN3 LUM AZGP1 ITGA2B MBL2 C9 SPP2 C1QA PRG4 HGFAC SERPINA4 FGG CAMP ORM1 C6 FCN2 F5 F12 SERPINA5 CPN1 C4B APOB C2 FETUB APOC2 CFHR1 VWF GPLD1 SERPINC1 APOH HPX MASP2 F13A1 PIGR ITIH2 PSG1 KRT1 BTD LRG1 AGT GPX3 FLNA CETP C4A C1S C1RL C1R SERPINF1 HRG AFM APOC1 C8G FERMT3 IGF2 ECM1 SERPIND1 CPN2 APOL1 PPBP SERPINF2 PZP PTGDS GAPDH APCS B2M CFI TAGLN2 LPA A1BG CST3 YWHAZ ITIH1 ALB C4BPB CFHR2 SERPINA10 F13B F10 SERPING1 MST1 PRG2 APOA4 ACTB CD14 ITIH3 AMBP KRT10 LBP PSG2 CLU PON1 APOA2 C3 FGA PCYOX1 ATRN BCHE ORM2 SERPINA1 CFD C8A APOF CPB2 PLTP RBP4 CD44 HBB ADIPOQ CP FCGBP C4BPA SERPINA7 APOE PLEK IGL VTN C1QB PGLYRP2 PFN1 PRDX2 CD5L TFRC TGFBI F2 EEA1 A2M F11 IGFBP3 HBA1 CRISP3 CFH APOM MYL6 TF C5 C7 APOD HPR TPM4 CA1 CLEC3B KRT9 SAA4 TLN1 SHBG LCAT FGB THBS1 PROZ GSN HBD AHSG FN1 CRP ITIH4 KNG1

Column: pr9b00090_si_002.xlsx-ST4-Unnamed_2
Caption: pr9b00090_si_002.xlsx
Genes (128): F5 GPLD1 CNDP1 APOA1 MASP1 FETUB SERPINA6 PROS1 HPX ACTB FGB SERPINA3 C4BPA KNG1 AZGP1 A1BG CFB GC CPN2 C8A CPB2 TGFBI F2 GPX3 F11 HP SERPINA10 ALB VTN PRG4 C9 APOB SERPING1 APOE CD5L F12 C8B GSN HABP2 JCHAIN HBB SERPINC1 ECM1 AFM APOD CPN1 C1QA C1S KLKB1 FGA LGALS3BP LCAT APOA4 AMBP SERPINF2 LBP HPR A2M C7 F9 CP ATRN FBLN1 HBA1 SERPINA5 ITIH4 CD14 SERPIND1 CLEC3B FGG PGLYRP2 SAA4 APOM F13B C6 C1QC LUM CFHR1 C2 APOC2 C5 F10 ITIH1 FN1 CFP BCHE APCS HRG SELENOP CLU C4B APOL1 C3 LRG1 APOH AHSG SERPINF1 TTR SHBG PLG APOF ORM2 SERPINA1 PON1 C1R APOC1 AGT FCN3 RBP4 C1QB ORM1 CFI C8G SERPINA7 BTD APOA2 IGFALS APOC3 F13A1 SERPINA4 CFH TF HGFAC ITIH3 HBD ITIH2 C4BPB PZP
